Gene lists read by software from the paper's tables and supplementary files (Rummagene). Names were converted to human gene symbols, whatever the organism studied; row order is not kept.

Genes (6): DEPTOR, HECTD2, KIF15, MAD1L1, OCA2, RTEL1
Column: rccm.201905-1017OC.nxml--Locus
Caption: Author disclosures

Paper: PMC7047454
